Paper: PMC13694963
Gene lists read by software from the paper's tables and supplementary files (Rummagene). Names were converted to human gene symbols, whatever the organism studied; row order is not kept.

Column: mmc1.pdf-1-Antigen
Genes (23): CCR7, CD14, CD19, CD24, CD27, CD38, CD4, CD40, CD86, CD8A, CR2, CXCR5, FAS, FCRL5, FOXP3, ICOS, IL7R, LOC102723407, NCAM1, SDC1, TNFRSF13B, TNFRSF13C, TNFRSF17
